Paper: PMC3565568
Gene lists read by software from the paper's tables and supplementary files (Rummagene). Names were converted to human gene symbols, whatever the organism studied; row order is not kept.

Column: v1.xml-Table_1-Symbol
Genes (13): KRT10 DDT CYB5A ALB ALDH2 PRDX1 CA1 MB ASS1 ACSL1 CTH CPS1 GLUD1

Column: v1.xml-Table_2-Symbol
Genes (19): GSTM1 P4HB GSTA5 CAT ACAA2 ASS1 HMGCS2 KRT75 CPS1 GOT2 LDHA ALB ALDH2 BHMT2 ATP5F1A HAO1 FTCD EEF2 CKM
